Paper: PMC11650336
Gene lists read by software from the paper's tables and supplementary files (Rummagene). Names were converted to human gene symbols, whatever the organism studied; row order is not kept.

Column: tau-13-11-2658-supplementary.pdf-10-Gene
Genes (5): MMP10, MMP9, MMP2, MMP3, MMP1
